Paper: PMC8427957
Gene lists read by software from the paper's tables and supplementary files (Rummagene). Names were converted to human gene symbols, whatever the organism studied; row order is not kept.

Column: 13072_2021_418_MOESM9_ESM.xls-Sheet0-2000-2020_QIAGEN_All_rights_reserved
Caption: to be among the top regulators based on the predicted activation score (Additional file **9**)  Additional file 9: Table S8. Predicted upstream regulators between C57BL/6J and A/J. The predicted upstream regulators are fetched from IPA based on differentially expressed genes from midbrain bulk RNA-seq between C57BL/6J and A/J (padj < 0.05, log2FC > 1)
Genes (49): ESR2, ACOX1, LEP, TBX21, IFNA2, IL27, YY1, NFKBIA, TNFRSF1A, EBI3, TCF4, TAB1, IKBKE, HRAS, SP110, NR3C1, IL13, IL22, AKT1, GATA6, RELA, ADORA2A, RARA, HNF1A, IFNE, BAX, GATA2, TLR3, IRF3, EIF2AK2, CEBPA, HOXA10, MAPK1, NOS2, TET2, PLAU, CHUK, SPI1, OGA, IFNAR1, EBF1, GATA3, IKBKB, CTNNB1, IRF7, IL7, IL21, AHR, STAT6
